Source: Rummagene, which extracts columns of genes from supplementary tables. Genes are given as human symbols even where the study used another organism, and not in the table's order.

Genes (18): LIPE PCK1 FASN INS PFKFB3 G6PC1 IL6 PNPLA2 SOCS3 PFKM LPL GK FBP1 A4GALT IARS1 SREBF1 CS PCK2
Column: fendo-11-00398.nxml--Target_gene
Caption: with the mammalian models of obesity and T2D or in a different nutritional state (**Table 3**)  Comparison of DNA methylation alterations of metabolism-related genes with mammal models of obesity and type 2 diabetesFABPLPLATGLFASNACC1CPT1FATBHSLCSGSGKPKG6PCPEPCK1PEPCK2PFK1PFK2FBP1INSIRAIRBIRSSREBP1IL-6TNFαLepRAdipoRSOCS3PPARαAMPKPGC-1α

Paper: PMC7381294
